Gene lists read by software from the paper's tables and supplementary files (Rummagene). Names were converted to human gene symbols, whatever the organism studied; row order is not kept.

Genes (21): ABCB1 AKT1 COMT CYP17A1 CYP19A1 CYP2C8 CYP2D6 CYP3A4 EP300 ESR1 ESR2 HTR2A NCOR2 NDUFA6 OPRM1 PELP1 PGR SLC10A2 SLC28A3 SPG7 VEGFC
Column: v1.xml-Table_3-Gene

Paper: PMC4624024
